Source: Rummagene, which extracts columns of genes from supplementary tables. Genes are given as human symbols even where the study used another organism, and not in the table's order.

Genes (6): BRAF, GNAS, MED12, MET, TERT, TP53
Column: EC-18-0386.nxml--Unnamed_0
Caption: subgroup (25.5% in HA-TCs vs 45.5% in ctrl-PTCs, P = 0.047) (Fig. 2F and **Table 2**)  Contingency tables of relevant gene mutations%BRAFwtmutGNASMED12METTERTTP53

Paper: PMC6280609
